Paper: PMC4667933
Source: Rummagene, which extracts columns of genes from supplementary tables. Genes are given as human symbols even where the study used another organism, and not in the table's order.

Column: ppat.1005303.s001.docx-0-siRNA
Caption: (Scramble) siRNA or siRNA pools specific for the genes listed in Table A in **S1 Text**  Supporting Experimental Procedures, Table A, and S1 references.Experimental procedures for Supporting Information Figures and Table A can be found in the S1 Text.(DOCX)  Click here for additional data file
Genes (7): CAV1, CLTC, DNM1, DNM2, DNM3, EPS15, RAB5A
